Paper: PMC8924001
Gene lists read by software from the paper's tables and supplementary files (Rummagene). Names were converted to human gene symbols, whatever the organism studied; row order is not kept.

Column: 41556_2022_852_MOESM4_ESM.xls-Supplementary_Table_2-Unnamed_17
Caption: RNAs is the multi-substrate synthase PUS7 (refs. 5–7). PUS7-driven Ψ enables mTOG binding to PABPC**1**  Supplementary Table 1. Peptide list related to HDX-MS analysis. Supplementary Table 2. Ribosome profiling data in hESCs. The table reports read counts and RPKM values for total RNA and ribosome-protected fragments (RPF) of translationally upregulated mRNAs in PUS7-KO cells. Ribosome profiling data have been deposited in the Gene Expression Omnibus under the accession code GSE162050. Supplementary Table 3. Description of experimental cohort of patients with MDS used for the gene-expression analysis. Supplementary Table 4. Distribution of mTOG levels according to recurrent mutations in MDS. Supplementary Table 5. Quantification of the mTOG levels in HSPCs from the cohort of patients with MDS. Supplementary Table 6. Multivariate Cox model analysis of PUS7, mTOG, PABPC1 and age on outcome in the cohort of patients with MDS. Supplementary Table 7. Description of cohort of patients with MDS and the HCs used for the functional assays
Genes (2456): AACS, AAMP, AAR2, AASDH, ABCA1, ABCB6, ABCC4, ABCF2, ABHD10, ABHD17C, ABHD5, ABL2, ABRAXAS1, ABRAXAS2, ABT1, ACAD10, ACAD11, ACAP1, ACAT1, ACBD5, ACBD6, ACLY, ACO1, ACP2, ACSF2, ACTA1, ACTB, ACTC1, ACTG1, ACTR1A, ADA, ADAM15, ADAM9, ADAMTS8, ADAT3, ADD3, ADI1, ADISSP, ADPRS, ADRM1, ADSL, AEBP1, AEN, AFAP1, AFTPH, AGBL5, AGGF1, AGPAT4, AGPAT5, AHDC1, AIF1L, AIMP2, AIP, AIRIM, AK3, AKAP1, AKAP13, AKAP8L, AKIP1, AKIRIN1, AKR1B1, AKR7A2, ALDH2, ALDH6A1, ALG10, ALG10B, ALG11, ALG2, ALG3, ALG5, ALKBH1, ALPL, ALYREF, AMBRA1, AMDHD2, AMER1, AMMECR1L, AMOTL1, AMZ2, ANAPC7, ANKEF1, ANKFY1, ANKIB1, ANKRD13A, ANKRD13B, ANKRD26, ANKRD28, ANKRD46, ANKRD52, ANO10, ANTXR1, ANXA11, ANXA6, AP1B1, AP1M1, AP1M2, AP1S1, AP2S1, APBA2, APBB1, APEH, APLP1, APLP2, APMAP, APOBEC3D, APOBEC3F, APOC1, APPL1, APRT, ARAF, ARAP1, ARB2A, ARC, ARCN1, ARF3, ARFGAP2, ARFIP1, ARFRP1, ARG2, ARHGAP42, ARHGDIA, ARHGEF10L, ARHGEF11, ARHGEF16, ARHGEF18, ARHGEF19, ARHGEF39, ARHGEF9, ARID3A, ARID4A, ARL1, ARL14EP, ARL5A, ARL6IP4, ARL8A, ARL8B, ARMC6, ARMCX1, ARMCX3, ARMCX5, ARPC1A, ARPC2, ARPC4, ARPP19, ARRDC3, AS3MT, ASAP3, ASB6, ASCC2, ASF1A, ASH2L, ASL, ASMTL, ASS1, ATAD3B, ATAD3C, ATCAY, ATF2, ATF4, ATF6, ATF6B, ATG101, ATG13, ATG3, ATM, ATMIN, ATP13A1, ATP13A2, ATP1A2, ATP5F1D, ATP5MC2, ATP5MC3, ATP5ME, ATP5PB, ATP6AP1, ATP6AP2, ATP6V0B, ATP6V0C, ATP6V0E1, ATP6V1A, ATP6V1C1, ATP6V1E1, ATP6V1G1, ATP8B2, ATPAF1, AUH, AUP1, AURKAIP1, AXL, AZI2, B2M, B3GNT2, B4GALT1, B4GALT5, B4GAT1, B9D1, BABAM2, BACC1, BAG3, BAG6, BAIAP2, BAP1, BARD1, BASP1, BAZ2A, BCAM, BCAP29, BCAP31, BCAR1, BCAS2, BCKDHA, BCKDK, BCL2L13, BCLAF3, BCOR, BCR, BCS1L, BECN1, BEND3, BEX2, BEX3, BEX4, BFAR, BHLHE40, BHLHE41, BICD2, BIN1, BLOC1S4, BLOC1S6, BLTP2, BLVRB, BLZF1, BOD1, BOP1, BPNT1, BPNT2, BRAF, BRAT1, BRCC3, BRD2, BRIP1, BRK1, BRMS1, BROX, BRPF1, BSCL2, BSDC1, BSG, BTAF1, BTBD1, BTBD10, BTF3L4, BTG1, BUB3, BUD13, BUD23, BUD31, C12orf43, C18orf21, C19orf53, C1RL, C1orf174, C1orf35, C21orf91, C2CD3, C5orf15, C5orf24, C6orf132, C8orf33, C9orf72, CA11, CACHD1, CACNA1H, CACTIN, CAD, CADM1, CADM4, CALCOCO1, CALM3, CALR, CAMK2D, CAMKK2, CAMKMT, CAMKV, CAMSAP3, CAND2, CAPN1, CARD11, CARD8, CARM1, CARNMT1, CARS2, CASP9, CASTOR2, CAVIN1, CBL, CBX6, CC2D1A, CCDC112, CCDC137, CCDC138, CCDC167, CCDC186, CCDC22, CCDC25, CCDC51, CCDC71, CCDC88A, CCHCR1, CCND2, CCNE1, CCNT2, CCNY, CCSAP, CD200, CD276, CD40, CD74, CD9, CDC20, CDC25C, CDC34, CDC42, CDC42EP3, CDC42SE1, CDC50B, CDC5L, CDC6, CDCA3, CDCA8, CDCP1, CDH1, CDH3, CDK12, CDK14, CDK17, CDK2AP1, CDK2AP2, CDK5, CDK7, CDKAL1, CDON, CDT1, CEBPG, CELF1, CEMIP2, CENPH, CENPO, CENPT, CENPV, CEP120, CEP170B, CEP192, CEP350, CEP41, CEP43, CFAP20, CFDP1, CGNL1, CHAF1A, CHCHD6, CHCHD7, CHD8, CHERP, CHGA, CHIC2, CHID1, CHKA, CHLSN, CHMP1A, CHMP7, CHPF, CHRDL1, CHST4, CHTOP, CHUK, CIAO2B, CILP2, CINP, CIRSR, CISD2, CIZ1, CKAP4, CLCN3, CLCN5, CLDN10, CLDN12, CLDN4, CLDN7, CLIC1, CLN6, CLP1, CLPB, CLPP, CLSPN, CLTA, CLTCL1, CLU, CLUH, CMC2, CMPK1, CMTM6, CNBP, CNN2, CNN3, CNNM4, CNOT10, CNOT3, CNOT8, CNOT9, CNPPD1, CNPY3, CNTLN, CNTN1, CNTNAP2, COA1, COA3, COASY, COG1, COG2, COG5, COG8, COL1A2, COL4A6, COL6A1, COL9A1, COL9A3, COMMD10, COMMD2, COMT, COPA, COPE, COPS4, COPS7A, COPS7B, COPS9, COQ7, COQ9, COTL1, COX11, COX18, COX5B, COX6A1, COX6B1, COX7A2L, CPE, CPSF1, CPSF7, CPT2, CRAT, CRCP, CREB1, CREB3L4, CRIP3, CRISPLD1, CRK, CRKL, CRLF3, CRLS1, CRTAP, CRY1, CRYBG1, CSK, CSNK1A1, CSNK1G1, CSNK1G3, CSTF2, CSTPP1, CTBP2, CTDNEP1, CTDP1, CTNNA2, CTNND1, CTSA, CTSK, CUEDC2, CUL4B, CUTA, CWC25, CXXC1, CXXC5, CYC1, CYP2S1, CYP51A1, CYREN, CYSTM1, DAG1, DAPK3, DAZAP1, DBNL, DBR1, DBT, DCAF1, DCAF12, DCAF15, DCAF6, DCAF8, DCAKD, DCLRE1A, DCPS, DCTD, DCTN1, DCTN3, DCUN1D1, DDAH1, DDAH2, DDOST, DDX20, DDX23, DDX31, DDX41, DDX49, DDX54, DDX56, DDX59, DEDD, DENND11, DENND2B, DEPDC7, DERL1, DESI1, DESI2, DGCR2, DGKD, DGKZ, DHCR24, DHCR7, DHDDS, DHPS, DHRS1, DHRS4L2, DHRS7B, DHTKD1, DHX16, DHX30, DHX35, DHX37, DHX38, DHX8, DIABLO, DIAPH2, DIMT1, DIP2A, DIPK2A, DIS3L2, DIXDC1, DMKN, DNAAF5, DNAJB11, DNAJB12, DNAJB4, DNAJB9, DNAJC19, DNAJC5, DNAJC9, DNALI1, DNM2, DNMT3B, DOCK5, DOLPP1, DOP1B, DPCD, DPF2, DPH6, DPM3, DPP9, DPPA4, DPY19L1, DPYSL2, DPYSL3, DRAP1, DRAXIN, DSE, DTNB, DTX2, DUS2, DUSP14, DVL2, DYM, DYNLL2, DYNLT2B, E2F7, E2F8, E4F1, ECE1, ECHS1, ECI2, ECSIT, EDC4, EDEM3, EDF1, EEF1AKMT2, EEF1AKMT4, EEF1B2, EEF1G, EEF2, EEIG2, EFCAB11, EFEMP1, EFHC1, EFNB1, EFR3B, EGFL7, EHD1, EHMT2, EIF1AD, EIF2B3, EIF2B5, EIF3F, EIF3G, EIF3I, EIF4A1, EIF4A3, EIF4EBP1, EIF4ENIF1, EIF4G3, EIF4H, ELF2, ELL, ELMO2, ELOF1, ELOVL4, ELP3, EMC8, EMD, EMG1, EML1, EML4, ENOPH1, ENPP1, EPB41L3, EPB41L4B, EPC1, EPHA1, EPHA2, EPHA4, EPHB2, EPM2AIP1, EPN1, EPS8L2, ERAL1, ERAP1, ERBB2, ERBB3, ERCC1, ERCC2, ERCC3, ERCC6L, ERF, ERGIC1, ERGIC3, ERI3, ERLIN2, ERP29, ESCO2, ESPL1, ESYT1, ETF1, ETV4, ETV5, EXOC4, EXOC7, EXOSC7, EXT2, EYA3, F11R, F2RL1, FADD, FADS2, FAHD2A, FAM111B, FAM114A1, FAM114A2, FAM120A, FAM124A, FAM13A, FAM168B, FAM184A, FAM199X, FAM222B, FAM234A, FAM234B, FAM32A, FAM50A, FANCA, FANCD2, FANCM, FARP2, FARSA, FASN, FASTKD2, FAU, FBLIM1, FBN3, FBXL19, FDPS, FDX1, FDXR, FEM1A, FGFR1OP2, FGFR4, FHL1, FIGNL1, FIP1L1, FKBP10, FKBP4, FKBP8, FLCN, FLNA, FLNB, FLOT1, FLYWCH2, FN1, FNBP1, FNBP1L, FOXH1, FOXO1, FOXRED1, FREM2, FSCN1, FSTL1, FTSJ3, FUBP3, FUCA1, FUNDC2, FXR2, FYN, FZD2, FZD7, GABARAPL1, GABPB1, GALE, GALK1, GALM, GALNT17, GALT, GAPDH, GARRE1, GATAD1, GATAD2B, GATD3, GBA2, GBF1, GCAT, GCDH, GCHFR, GCN1, GDI1, GDPD2, GEMIN7, GEMIN8, GET1, GET3, GFUS, GGA3, GGCT, GHITM, GINM1, GINS2, GLMP, GLUL, GMPR2, GNAQ, GNB1, GNB2, GNB5, GNL1, GNL2, GNL3, GNPDA1, GNS, GOLGA2, GOLIM4, GOLM1, GORASP1, GORASP2, GOSR1, GOT2, GPAM, GPANK1, GPATCH3, GPATCH8, GPD2, GPI, GPKOW, GPM6B, GPN1, GPN2, GPR176, GPT2, GRB10, GRHL2, GRHPR, GRIA4, GRID2, GRK6, GRPEL1, GRPEL2, GRSF1, GRWD1, GSK3B, GSR, GSS, GSTK1, GSTM4, GSTO1, GSTO2, GSTP1, GSTZ1, GTF2E1, GTF2F1, GTF3C3, GTF3C5, GTPBP1, GTPBP10, GUSB, H1-10, H1-2, H1-4, H1-5, H2AC11, H2AC12, H2AC13, H2AC14, H2AC17, H2AC18, H2AC19, H2AC20, H2AC21, H2AC25, H2AC4, H2AC6, H2AC7, H2AJ, H2AX, H2AZ2, H2BC10, H2BC12, H2BC12L, H2BC13, H2BC14, H2BC15, H2BC17, H2BC18, H2BC21, H2BC26, H2BC3, H2BC4, H2BC5, H2BC6, H2BC7, H2BC8, H3-3A, H3-3B, H3-5, H3C1, H3C11, H3C12, H3C13, H3C14, H3C15, H3C2, H3C4, H3C6, H3C7, H3C8, H4C11, H4C12, H4C14, H4C15, H4C3, H4C4, H4C5, H4C6, H4C7, H4C8, H4C9, H6PD, HACL2, HAPLN3, HAUS2, HAUS4, HAUS5, HCFC1, HCFC1R1, HDAC3, HDAC6, HDAC8, HDGF, HDGFL2, HEATR3, HEATR5A, HEBP2, HECTD2, HECTD3, HERPUD1, HERPUD2, HES3, HEXA, HGS, HIC2, HIF1AN, HIRIP3, HJURP, HK1, HLA-A, HLA-C, HLA-DOA, HLA-E, HLCS, HM13, HMBOX1, HMG20A, HMGA1, HNRNPC, HNRNPCL1, HNRNPDL, HNRNPF, HNRNPUL1, HOMEZ, HPS1, HPS3, HPS6, HS6ST1, HSD17B10, HSPA1A, HSPA1B, HSPA2, HSPA8, HSPA9, HSPBAP1, HSPBP1, HTRA1, HUS1, HUWE1, HYOU1, ICA1, ID2, IDH1, IDH2, IDH3B, IFITM3, IFT140, IFT38, IFT43, IFT46, IFT54, IFT74, IFT81, IFTAP, IGFBPL1, IGHMBP2, IKBKG, IL1RAP, ILRUN, IMP3, IMPDH2, INA, INCENP, INF2, INPP4A, INPPL1, INTS1, INTS15, INTS3, INTS4, INTS6, IP6K1, IPO4, IPO5, IPPK, IQGAP3, IRF2, IRF2BP1, IRF2BPL, IRF6, IRGQ, ISCA1, ISG20L2, ISOC1, ISOC2, ISY1, ITGB5, ITM2A, ITM2C, ITPA, ITPR3, ITPRIP, JADE2, JAG1, JAGN1, JAKMIP2, JAM3, JMJD6, JPT2, JRK, JTB, JUP, KANK2, KANSL3, KAT6A, KAT7, KATNIP, KBTBD6, KCND2, KCNK5, KCTD2, KCTD5, KDELR1, KGD4, KIAA0319L, KIAA1143, KIAA1217, KIAA1549, KIF16B, KIF18B, KIF1A, KIF20A, KIF21B, KIF22, KIF5A, KIF7, KIFC1, KIZ, KLC4, KLHDC3, KLHL13, KLHL18, KLHL21, KLHL24, KLHL25, KLHL28, KLHL36, KNL1, KPNA6, KRT18, KRT19, KRT7, KRT8, KRTCAP3, L1CAM, L3MBTL2, LACTB2, LAMA1, LAMC1, LAMC3, LAMP1, LAMTOR1, LANCL2, LASP1, LBH, LDAH, LDB1, LDLR, LENG1, LETM1, LGMN, LIG1, LIG3, LIMD1, LIMD2, LIMK2, LIN28A, LINGO1, LIPA, LITAF, LLGL2, LMBR1L, LMNA, LMNB1, LMNB2, LOXL3, LPAR2, LPCAT3, LRCH2, LRIG1, LRIG2, LRIG3, LRP1, LRP10, LRP11, LRP12, LRP4, LRPAP1, LRRC20, LRRC47, LRRC59, LRRC8A, LRRC8D, LRRCC1, LRSAM1, LSM1, LSM12, LSM4, LSM8, LSS, LTAP1, LYAR, LYPLA2, LYRM4, LZTFL1, LZTS2, LZTS3, MAD1L1, MAD2L2, MAEA, MAF1, MAGEH1, MAGI2, MAGT1, MAIP1, MALT1, MAML1, MAN2C1, MANBA, MAP2K4, MAP2K6, MAP2K7, MAP3K1, MAP3K21, MAP4K5, MAP7D1, MAPK3, MAPKAP1, MAPKAPK2, MAPKAPK5, MARCKS, MARK4, MARS1, MARVELD2, MATN2, MAVS, MAX, MB21D2, MBD3, MBOAT7, MCAT, MCM10, MCM2, MCM3, MCM5, MCM7, MCRS1, MCU, MDP1, MEA1, MECP2, MED12, MED12L, MED15, MED17, MED18, MED19, MED22, MED27, MED7, MELK, METTL15, METTL18, METTL2B, METTL5, MFAP2, MFF, MFGE8, MFN2, MFSD2A, MGAT1, MGST3, MIB1, MICA, MICAL1, MICB, MICOS13, MID1IP1, MIEN1, MIER3, MIF, MINK1, MIPEP, MITD1, MKNK2, MKRN1, MKS1, MLEC, MLF2, MLH3, MLST8, MLX, MMP14, MMP17, MMP2, MMP25, MMS19, MN1, MNAT1, MOCOS, MOCS3, MOGS, MORC2, MOSPD2, MOXD1, MPG, MPHOSPH9, MPLKIP, MPP2, MPST, MPZL1, MRPL10, MRPL11, MRPL15, MRPL17, MRPL27, MRPL3, MRPL30, MRPL32, MRPL35, MRPL37, MRPL38, MRPL4, MRPL41, MRPL43, MRPL45, MRPL46, MRPL52, MRPL54, MRPL55, MRPL57, MRPL9, MRPS11, MRPS14, MRPS17, MRPS18A, MRPS22, MRPS23, MRPS27, MRPS34, MRPS35, MRTFA, MSI2, MSTO1, MT2A, MTARC1, MTERF4, MTFR1L, MTG2, MTHFS, MTMR1, MTMR3, MTMR6, MTNAP1, MTX1, MTX2, MTX3, MUL1, MUTYH, MVB12A, MXI1, MYADM, MYBBP1A, MYDGF, MYG1, MYL12A, MYL6, MYLIP, MYO5A, MYO9A, NAA10, NAA30, NAA38, NAA40, NAA60, NAB1, NACA, NACA2, NADSYN1, NAF1, NAGK, NANOG, NANOGP8, NAP1L3, NAPA, NAPRT, NAXE, NCAPH2, NCBP1, NCBP2, NCLN, NCOA2, NCOA3, NCOA5, NCSTN, NDRG3, NDUFA10, NDUFA11, NDUFB10, NDUFB11, NDUFB7, NDUFB8, NDUFS3, NDUFS5, NDUFS8, NECAP1, NECTIN1, NEDD1, NEDD8, NEIL3, NEK2, NEK6, NELFA, NELFB, NET1, NEU3, NEURL4, NF2, NFATC3, NFE2L1, NFIL3, NFKB2, NFRKB, NFU1, NGLY1, NHSL1, NIBAN2, NIPSNAP1, NIPSNAP2, NISCH, NKIRAS2, NKRF, NLE1, NLRP2, NLRP7, NME1, NME4, NMT1, NOCT, NOL6, NOL9, NOMO1, NOMO2, NOMO3, NOP10, NOP2, NOP9, NOTCH2, NOTCH3, NOVA2, NPC1, NPC2, NPEPL1, NPHP4, NPM3, NPR1, NPTN, NPY1R, NQO1, NR6A1, NRBF2, NRDE2, NREP, NRF1, NRP2, NRXN1, NSDHL, NSUN2, NSUN5, NSUN6, NT5C, NTHL1, NTMT1, NUB1, NUCB1, NUDCD2, NUDCD3, NUDT10, NUDT11, NUP188, NUSAP1, NUTF2, NVL, NXN, NYNRIN, OAT, OAZ2, OBSCN, ODAD2, OGDHL, OGFOD3, OGFR, OLFM1, OLFM2, OLFML3, ORMDL2, OSBPL10, OSBPL1A, OSGEP, OST4, OSTF1, OTUB1, OTUD5, OTULIN, PAAF1, PABPC4, PACS2, PAFAH1B1, PAFAH1B3, PAIP2B, PAK1IP1, PALLD, PAM16, PANX1, PARL, PARN, PBX1, PBXIP1, PC, PCBD1, PCCB, PCDH1, PCDHB16, PCF11, PCGF2, PCIF1, PCK2, PCM1, PCYOX1, PCYT1B, PCYT2, PDAP1, PDCD11, PDCD2, PDCD6, PDCD7, PDGFA, PDHA1, PDHB, PDK3, PDLIM7, PDPR, PDSS2, PDZD11, PEBP1, PEDS1, PEF1, PELP1, PEMT, PEPD, PES1, PEX14, PEX6, PFAS, PFDN5, PFKFB2, PFKFB3, PFKL, PFKM, PFKP, PGAM1, PGAP1, PGBD1, PGD, PGGT1B, PGM2, PGS1, PHACTR2, PHAF1, PHB1, PHB2, PHC2, PHKG2, PHLDB2, PHTF1, PHTF2, PI4KB, PIAS1, PIEZO1, PIGC, PIGO, PIGU, PIKFYVE, PIM1, PIMREG, PIN4, PINK1, PIP4K2C, PIP5K1A, PIPOX, PISD, PITHD1, PITPNC1, PJA1, PKMYT1, PKNOX1, PKP4, PLA2G3, PLAU, PLBD2, PLCD1, PLEKHA5, PLEKHG2, PLEKHG3, PLEKHH1, PLEKHM2, PLGRKT, PLK1, PLPP3, PLPPR3, PLRG1, PLXNB1, PMM2, PNO1, PNP, PNPLA6, PNPO, PNRC2, PODXL, POFUT1, POGK, POLDIP2, POLE2, POLE3, POLE4, POLG, POLR1E, POLR1F, POLR2E, POLR2G, POLR2I, POLR3C, POLR3D, POLR3F, POLRMT, POMGNT1, POP4, POP5, POP7, POTEE, POTEF, POTEI, POTEJ, POU5F1, POU5F1B, PPAN, PPCS, PPIL3, PPM1D, PPM1F, PPM1G, PPM1H, PPME1, PPP1CA, PPP1R10, PPP1R18, PPP1R26, PPP1R2B, PPP1R3B, PPP2R1A, PPP5C, PPRC1, PPT1, PQBP1, PRAG1, PRCC, PRCP, PRDX3, PRDX5, PREB, PRELID3B, PREX1, PRKAA1, PRKACA, PRKAG1, PRKAR1A, PRKAR1B, PRMT1, PRMT2IP, PRMT5, PRMT7, PRMT9, PROSER1, PRPF19, PRPF31, PRPF39, PRPF4, PRPS1, PRPS1L1, PRPS2, PRR13, PRR36, PRRC1, PRSS8, PRUNE1, PSAP, PSEN2, PSENEN, PSMA6, PSMB1, PSMB5, PSMB6, PSMC3, PSMC4, PSMD10, PSMD3, PSMD4, PSMD5, PSMD6, PSMD8, PSMD9, PSME2, PSME3IP1, PSMG1, PSMG4, PSPH, PTBP1, PTCD1, PTEN, PTGES2, PTGFRN, PTMA, PTN, PTOV1, PTP4A2, PTPA, PTPMT1, PTPN6, PTPN9, PTPRS, PUF60, PUS1, PWP2, PWWP2A, PXDN, PXN, PXYLP1, PYCR1, PYCR2, PYGB, PYM1, QPRT, QSOX1, QTRT1, R3HDM4, RAB10, RAB11FIP4, RAB21, RAB23, RAB2A, RAB2B, RAB34, RAB35, RAB38, RAB3C, RAB43, RAB5B, RAB5C, RAB5IF, RAB6A, RAB8B, RAB9A, RABEP1, RABEPK, RABGAP1L, RABGEF1, RABIF, RABL3, RABL6, RACK1, RAD18, RAD51, RAD54L, RAD54L2, RALB, RALBP1, RALY, RAN, RANBP1, RANBP3, RANGAP1, RAPGEF2, RARS1, RASA1, RASA2, RASL11B, RASSF8, RAVER1, RAVER2, RB1, RB1CC1, RBFOX2, RBIS, RBM10, RBM14, RBM15B, RBM23, RBM34, RBM4, RBM47, RBM4B, RBMS1, RBMX, RBP1, RBPMS2, RBX1, RCBTB1, RCC1, RCC1L, RCC2, RCL1, RECQL, REEP4, REPS1, RERE, RETREG3, RETSAT, REXO1, RFC3, RFT1, RFWD3, RFX5, RFXANK, RGS14, RHNO1, RHOB, RHOBTB1, RIC8A, RIC8B, RILPL1, RIMOC1, RIMS4, RIPK1, RMND1, RNASEH1, RNASEH2A, RNASET2, RND3, RNF114, RNF122, RNF130, RNF139, RNF141, RNF181, RNF185, RNF19A, RNF2, RNF220, RNF25, RNF26, RNF31, RNF41, RNF44, RNF5, RNF8, RNPEP, RNPS1, ROBO1, RPAIN, RPAP1, RPEL1, RPL10, RPL10A, RPL10L, RPL11, RPL12, RPL13, RPL13A, RPL18, RPL18A, RPL21, RPL23, RPL24, RPL26L1, RPL27A, RPL29, RPL30, RPL36, RPL36A, RPL37, RPL39, RPL41, RPL7A, RPL8, RPLP0, RPLP2, RPN1, RPN2, RPRD1B, RPS10, RPS11, RPS15, RPS15A, RPS17, RPS18, RPS19, RPS2, RPS26, RPS27, RPS28, RPS3A, RPS4X, RPS5, RPS6KB1, RPTOR, RPUSD4, RRAS2, RREB1, RRP1, RRP12, RRP36, RRP7A, RRP9, RSAD1, RSL24D1, RSRC2, RTCB, RTEL1, RTKN, RTL6, RTL8A, RTL8B, RTRAF, RTTN, RUNDC1, RUVBL1, RUVBL2, RWDD1, RWDD4, S100A11, S100A16, S100A4, SACK1D, SALL2, SALL4, SAMD4B, SAMD8, SAP130, SAR1A, SARAF, SARDH, SBNO2, SCAF1, SCAI, SCAMP2, SCAMP5, SCARB2, SCCPDH, SCFD1, SCFD2, SCG5, SCLY, SCN5A, SCO1, SCPEP1, SCRN1, SDC1, SDC2, SDC3, SDC4, SDF2, SDF2L1, SDF4, SDHAF3, SEC11C, SEC22B, SEC22C, SEC24D, SEC61A1, SEC61B, SECISBP2L, SEL1L, SELENBP1, SELENOS, SEMA4C, SEMA4D, SENP3, SENP5, SEPHS1, SEPTIN3, SEPTIN9, SERF2, SERINC5, SERP1, SERPINB6, SERPINH1, SERPINI1, SESN1, SF3A2, SF3B4, SF3B5, SF3B6, SFMBT1, SFT2D1, SFT2D2, SFXN5, SGPL1, SGSM3, SGTA, SH3BP1, SH3GLB2, SH3PXD2B, SH3YL1, SHC1, SHMT1, SHMT2, SIGMAR1, SIK2, SIK3, SIPA1L3, SIRAL1, SIVA1, SIX4, SKA1, SKIC2, SKP1, SLAIN1, SLC12A4, SLC12A6, SLC17A5, SLC19A1, SLC1A5, SLC20A2, SLC25A1, SLC25A10, SLC25A11, SLC25A22, SLC25A33, SLC25A38, SLC25A4, SLC25A40, SLC25A46, SLC25A6, SLC26A2, SLC26A6, SLC27A4, SLC29A1, SLC30A5, SLC30A9, SLC35F2, SLC38A10, SLC39A1, SLC39A14, SLC39A7, SLC3A2, SLC43A3, SLC52A2, SLC5A6, SLC71A1, SLC71A2, SLC7A3, SLC7A8, SLC9D1, SLK, SLU7, SLX1A, SLX1B, SLX9, SMAD4, SMAD5, SMG9, SMIM19, SMIM30, SMIM7, SMS, SMTN, SMURF1, SNAP23, SNCG, SND1, SNRNP25, SNRNP27, SNRNP40, SNRNP70, SNRPA, SNRPB, SNRPC, SNRPD2, SNRPE, SNRPN, SNU13, SNX18, SNX27, SNX9, SOCS6, SOD1, SORBS1, SORBS3, SORD, SOX13, SOX4, SP1, SP4, SPARC, SPAST, SPATS2L, SPC24, SPCS1, SPECC1, SPIDR, SPINT1, SPINT2, SPOUT1, SPP1, SPPL2B, SPPL3, SPRTN, SPRYD4, SQLE, SQSTM1, SRCAP, SREBF1, SRF, SRI, SRP19, SRP54, SRPRB, SRSF1, SRSF4, SRSF6, SS18, SS18L2, SSH3, SSR1, SSR2, SSX2IP, ST7L, STAG2, STAMBP, STAP2, STARD3, STAT5A, STAT5B, STAU2, STIM2, STIP1, STK11IP, STK25, STK35, STMN3, STOML2, STX5, STX6, STXBP1, STXBP2, STYXL1, SUFU, SUMF2, SUMO1, SUMO3, SUPT4H1, SUPT5H, SV2A, SVBP, SZRD1, TAB1, TAB2, TACO1, TADA1, TADA2A, TADA3, TAF6, TAF6L, TAF8, TAGLN, TALDO1, TANK, TAOK2, TATDN1, TATDN2, TBC1D13, TBC1D4, TBC1D9B, TBCB, TBCC, TBL1XR1, TBL3, TBP, TBPL1, TCEAL2, TCEAL3, TCEAL6, TCEAL7, TCEANC2, TCF20, TCF3, TCF4, TDG, TEAD2, TEAD4, TECR, TEFM, TENT4B, TENT5B, TEX10, TFAP4, TFE3, TFIP11, TGFBI, TGFBRAP1, TGIF1, TGIF2, THAP5, THAP9, THBS2, THOC3, THOC5, THOP1, THYN1, TIMM10, TIMM13, TIMM17B, TIMM21, TIMM22, TIMM9, TINF2, TK1, TKFC, TKT, TLE1, TLE3, TLN1, TM2D2, TM9SF4, TMA16, TMBIM1, TMC6, TMCO1, TMED4, TMED5, TMED8, TMED9, TMEM109, TMEM11, TMEM115, TMEM120B, TMEM126A, TMEM132A, TMEM141, TMEM147, TMEM167B, TMEM170A, TMEM181, TMEM184B, TMEM186, TMEM200A, TMEM201, TMEM208, TMEM222, TMEM230, TMEM248, TMEM254, TMEM39A, TMEM68, TMEM69, TMEM9, TMEM94, TMSB10, TMX2, TNFRSF1A, TNFRSF21, TNNI3, TNPO2, TNS3, TOB2, TOMM22, TOMM40, TOMM7, TONSL, TOPORS, TOX, TP53I3, TPBG, TPGS2, TPRKB, TPST2, TRA2B, TRAF2, TRAPPC10, TRAPPC12, TRAPPC3, TRAPPC5, TRAPPC6A, TRAPPC6B, TRIAP1, TRIM13, TRIM2, TRIM24, TRIM28, TRIM5, TRIP13, TRIP6, TRIR, TRMT1, TRMT112, TRMT2A, TRMT44, TRMU, TRNAU1AP, TRO, TRUB1, TRUB2, TSC2, TSEN2, TSFM, TSPAN3, TSPAN5, TSPAN6, TSPAN9, TSPYL4, TSR3, TSTD1, TTBK2, TTC19, TTC28, TTC31, TTC4, TTLL12, TTLL4, TTLL5, TUBA1A, TUBA1B, TUBA1C, TUBA4A, TUBA4B, TUBB, TUBB2A, TUBB2B, TUBB3, TUBB4A, TUBB4B, TUBB8, TUBD1, TUBE1, TUBG1, TUBG2, TUBGCP2, TUFM, TWF1, TWSG1, TXLNA, TXNDC15, TXNDC5, TXNIP, TXNL4A, TXNRD1, TYSND1, U2AF2, UBA1, UBAC2, UBALD1, UBAP2, UBAP2L, UBB, UBE2C, UBE2D2, UBE2D3, UBE2E1, UBE2E2, UBE2F, UBE2J2, UBE2N, UBE2O, UBE2Q1, UBE2S, UBE2T, UBE2Z, UBE3C, UBE4A, UBFD1, UBL7, UBQLN4, UBTD2, UBXN1, UBXN6, UCHL1, UCK2, UFM1, UHRF1, UNC119, UNC5B, UNC93B1, UNG, UPF1, UQCC4, UQCC5, UQCRHL, URB2, UROD, USF1, USP1, USP11, USP19, USP22, USP44, USP5, USP54, USP6NL, USP8, UTP11, UXS1, VAMP7, VANGL2, VASP, VAT1, VAT1L, VBP1, VDAC1, VEGFA, VEZF1, VGF, VGLL4, VKORC1, VKORC1L1, VPS11, VPS13D, VPS26C, VPS28, VPS29, VPS33A, VPS35, VPS35L, VPS39, VPS45, VPS4B, VPS51, VPS52, VPS8, VRTN, VTI1B, WAC, WARS1, WASF3, WBP2, WDFY3, WDR1, WDR12, WDR18, WDR19, WDR26, WDR33, WDR45, WDR55, WDR6, WDR7, WDR77, WDR82, WDR83OS, WDTC1, WFS1, WIPF2, WNK3, WRAP53, WRAP73, WWOX, WWP2, XPO5, XPO6, XRCC1, XRCC6, XTBD1, XYLT1, XYLT2, YBX1, YIPF3, YKT6, YWHAG, YWHAH, YY1AP1, ZBED1, ZBTB24, ZBTB3, ZBTB34, ZBTB40, ZBTB45, ZBTB9, ZC3H18, ZC3H4, ZC3H7B, ZC3HC1, ZCCHC8, ZDHHC13, ZDHHC16, ZDHHC17, ZDHHC5, ZFAT, ZFP14, ZFPL1, ZFTRAF1, ZFX, ZFYVE1, ZGPAT, ZHX2, ZIC2, ZMIZ1, ZNF107, ZNF133, ZNF134, ZNF136, ZNF227, ZNF253, ZNF268, ZNF281, ZNF282, ZNF304, ZNF318, ZNF320, ZNF346, ZNF35, ZNF397, ZNF398, ZNF431, ZNF462, ZNF48, ZNF486, ZNF506, ZNF521, ZNF525, ZNF532, ZNF564, ZNF592, ZNF593, ZNF598, ZNF606, ZNF607, ZNF609, ZNF614, ZNF615, ZNF622, ZNF623, ZNF629, ZNF655, ZNF664, ZNF669, ZNF682, ZNF687, ZNF7, ZNF721, ZNF724, ZNF730, ZNF738, ZNF746, ZNF749, ZNF777, ZNF786, ZNF787, ZNF844, ZNF845, ZNF850, ZNF93, ZNRF1, ZRANB3, ZSCAN12, ZSCAN18, ZSCAN2, ZSCAN21, ZSCAN25, ZSCAN9, ZXDC, ZYG11B

Column: 41556_2022_852_MOESM4_ESM.xls-Supplementary_Table_4-Supplementary_Table_4_Distribution_of_mTOG_levels_according_to_recurrent_mutations
Genes (25): ASXL1, CBL, CUX1, DNMT3A, EP300, EZH2, FLT3, GATA1, IDH1, IDH2, JAK2, KDM6A, KMT2A, MYC, NF1, NRAS, PRPF40B, RUNX1, SF3A1, SF3B1, SMC1A, SRSF2, STAG2, TET2, TP53
